Paper: PMC4783571
Gene lists read by software from the paper's tables and supplementary files (Rummagene). Names were converted to human gene symbols, whatever the organism studied; row order is not kept.

Column: fcimb-06-00027.nxml--Name_of_gene
Caption: (**1**)  miRmap score of miRNAs targeting the genesGIT1IQSEC3RAB11FIP1RAB11FIP3RAB11FIP4ARRB1PIP5K1CPIP4K2BZFYVE20EHD3TRAF6GGA1ARFGAP2AP3B1CTSSGGA3PSD3
Genes (17): RAB11FIP1, RAB11FIP4, GGA1, PIP4K2B, CTSS, ARFGAP2, TRAF6, IQSEC3, EHD3, GIT1, RBSN, GGA3, RAB11FIP3, ARRB1, PSD3, PIP5K1C, AP3B1

Column: DataSheet2.CSV--Gene
Caption: The search for protein-coding genes involved in the pathways: Three pathways [Phagosome (ko04145), Lysosome (ko0414**2**]  Click here for additional data file
Genes (750): TOMM20, BMF, NRDE2, CIITA, CUEDC1, F8, ACACA, UNC5B, SEMA5A, GFOD1, TRIM66, TRAM2, ZFAND3, ZNF488, VANGL2, DCAF1, ARRB1, FAM107A, CIDEB, SLC12A7, KCNJ5, ARL17A, GNB1L, RAB3B, IFNAR1, GAD2, FAM221B, CNOT6L, SRRM3, IKZF2, SPOUT1, DTX4, ST3GAL1, MTR, LMOD1, TBC1D24, NACC2, PDRG1, KCNC2, PLCD3, SCN2B, SELL, WNK1, GRIK3, TRAF3, SQSTM1, TNPO1, ZNF592, KIF21B, ZC3H6, MEF2D, TMPPE, PDXK, SLC7A1, LMX1B, PBX2, CBL, KDSR, SOX10, NACC1, HS3ST5, C19orf47, EML5, TEX22, SYT12, GTF3C4, PITPNM3, TBC1D10B, PARP16, CAMKV, HPS4, FER, GNAL, ARHGAP10, IGF1R, HS3ST1, AGPAT4, SLC13A1, IL2RB, AMOTL2, LRRC15, CUX1, CDS2, WNT9A, AMER1, ZNF264, IBA57, PURB, PRKCA, TBC1D2B, MIDN, POTEM, LDLRAD3, RFLNA, SLC16A2, NFATC2, C5orf63, CAMK1D, RAB3IP, CAPN5, WNT7A, ATP11A, VPS53, CDC42BPA, NCDN, SRCIN1, CRX, SARM1, PIM1, RNF126, BAHD1, SETD1B, DAGLA, KLHL18, PARM1, CACNA2D4, GIGYF1, PSD3, AREL1, PLSCR4, ARHGAP35, ADGRG5, TGFBRAP1, PHETA1, GATAD2B, TPPP, TAF8, KRT1, P2RY8, MPZ, CGNL1, MTHFR, TMEM120B, NFIC, CLN8, HIP1, NCS1, SLAIN2, IFITM10, FCHSD1, SMAD7, OPRK1, ADRA2B, MRPL19, ESS2, SLC25A22, GFAP, PRICKLE2, DENND11, ZNF518B, BCR, KIF13B, MRPS25, VANGL1, POGZ, SUDS3, PPARA, ATG9A, MLEC, CRHR1, PIP5K1C, RHPN1, ARID3B, HRK, HHIPL1, FGFR1, FOXO1, LPP, CD209, VSIR, IL17REL, AIF1L, MMP24, HDAC11, C2CD2, RANBP3, PTCD3, PTPN18, RETREG2, WNT3A, ABI3, HIC2, ZBTB44, CASKIN1, MAFG, CYS1, UBR3, FLOT2, MIEF1, CREB3L2, ZNF696, PHB1, CYB5B, DMWD, LRRC20, ZNF445, GIT1, MAPK1, CD2BP2, RC3H1, CBR4, RAB14, TULP4, SLC5A3, ZNF512B, MYO3B, ARHGAP39, FAM131B, SHISAL1, DHCR24, SHOX, CDR2L, POLR1A, CHRNA4, IL10RA, RBM20, SMIM12, FBXO32, CERS1, ZNF710, STIMATE, IPPK, ZNF609, S100A7A, ARFGAP2, SERPINA1, JAG2, IGSF9B, MYO6, CDK6, PAX5, ANKRD40, WDTC1, MESD, NAPA, KNDC1, POU6F1, HS6ST1, POTEG, ELL, FAM78A, ZNF783, PTEN, CIPC, PRM2, KCNK9, TOMM40, CNN1, FRMD8, EMP2, ZNF81, NFIX, OSCAR, FOXK2, RPUSD1, CYP11B2, UHMK1, MAML1, SLC39A1, CDK5R1, SCUBE3, TECPR2, SETD4, MED22, POTEI, MMP15, CCDC85C, ZNRF1, NMT1, ETV5, ADO, DOCK3, ITIH5, MKI67, P2RX6, EHD3, USP22, CBX7, ARRDC2, SRGAP3, DLGAP2, FZD4, CCDC169, CLEC16A, CALN1, EPHA10, SIGMAR1, IQSEC3, SCRT2, TFCP2L1, FAIM2, B3GNT7, FLYWCH1, NUFIP2, IPMK, ATPAF1, CD276, NAA15, HSPA12A, PLXNA2, RAB6B, CPD, UAP1L1, PRDM5, HIPK2, CADM4, MLXIP, MAPKAPK2, SLC6A3, IYD, CA5B, LRRC38, SLFN5, LONRF2, MOCOS, ANKS1A, SIRPB2, MTPN, RIMS3, PID1, FAF2, ARID3A, PPM1H, PAFAH1B1, ZBTB8B, LARP1, PIP4K2B, GSG1L, SMPD3, PRDM16, NSMF, EPHB4, WDR33, BOK, ESPNL, SH3PXD2B, TTYH3, MMP16, RAB4B, LONP2, DUSP7, TBL1XR1, RNF213, ZNF703, DCTN5, GGA3, EDAR, RIMS4, SLIT1, AKR1E2, L1CAM, ST3GAL2, PGF, ORAI2, SPRY4, BTBD9, NRSN2, GRB10, APLN, RXRB, AGO1, CNTN2, AMMECR1L, ALPK3, MYO9A, HR, RFFL, BPNT2, MAPK4, ELMOD3, SDC4, SLC8A2, TMEM151A, KIAA1614, NALF2, STAC, DMPK, ADCY6, SDAD1, ABHD2, KCNMB4, TAB1, COL4A1, APOLD1, SOCS5, KMT5A, EPB41L1, POU2F1, FUT6, ERBB4, ART4, TNFRSF10D, FOXN3, TTLL12, MAPT, RNF169, NOL4L, PITPNM2, SETD1A, PNMA3, GRAMD4, MMP14, MNT, CABP7, SYT6, LRATD2, GMEB2, SLC23A2, BEND4, CISH, NKIRAS2, QSOX1, GNAI2, SLC6A7, GGA1, NTN1, SPPL3, DPY19L1, RALGAPB, NRIP2, PPP2R1A, ACTC1, SGTA, IL2RA, ZNF497, DIAPH2, E2F1, DPYSL5, PAX8, GNA11, SPATA13, B4GALNT3, SNX30, SAPCD2, TK2, TSSK1B, MGAT3, GARRE1, FIGN, ADAMTSL2, ARL10, SUPT6H, ABTB2, DGKG, SELENOI, TACC1, HOXB5, CTSS, RNF111, MTM1, RASA4, LIMS2, RAB15, SMYD5, TMED8, ZDHHC14, ZNF496, KCNK3, NEURL1B, GRAMD1B, ZNF704, DGCR2, AK4, MKNK2, RUNX3, SELENON, GIPC3, GPR3, SORBS1, CDH5, PAIP2B, PDGFRB, PLA2G2F, TANC2, IRAG1, TENM4, ZBTB47, PPM1L, PTAFR, NOP9, PNMA5, KIF5C, RAB11FIP1, BAHCC1, CRTC1, MYO1D, ARHGEF10, LIMD2, NOL12, CCR10, CORO6, NKAIN4, HNF1A, ASPNAT, GRM1, FOXK1, SHISA9, SRGAP1, TNRC18, PDK2, LDLRAD4, PEX19, SLC1A4, PCBP4, ASB1, HELZ, NSD1, IRGQ, GPC1, PRLR, KLHDC8A, RNF115, CHD2, KBTBD12, TXNL1, KRTAP4-4, CYTH3, DCX, JAKMIP2, FUT3, ZHX3, CELF6, ATXN1L, SBNO1, DDX31, MMAA, C2orf72, ANXA11, CAVIN1, TP73, TCF3, NDST1, PALD1, SRL, TRAF6, NR6A1, ARHGAP26, RASGEF1B, ANKS6, ALPK2, TMEM43, PDPK1, ZBTB10, RASD2, PAPPA, ACER3, FNDC5, LY6E, HMG20B, SRRM4, MTCL2, SYNGR1, UBE2H, EFEMP2, CAND1, WNK3, EIF5AL1, GNAQ, TRIM27, TBC1D16, CNIH2, USH1G, LHX4, DOT1L, MAP1A, CDC42SE1, INO80D, EYA3, ATP2B4, RGP1, ATAD3B, TTPAL, ITSN1, AFAP1, PRMT2IP, TIFAB, TNS1, HPSE2, GPR45, KRT85, KLF7, GFRA1, EPB41L5, HMG20A, TXLNA, UNK, PPP1R1A, ELOA, CNOT9, IL17RD, SPRY3, C1orf115, DMTN, PACS1, KCNC4, QSOX2, SLC38A12, SLC6A11, RAP1GAP2, TMBIM6, EXTL3, SPTB, FBXO31, SENP2, TTBK1, SLC35E2B, PPP1R16B, CBFA2T2, CNNM1, RARG, AIPL1, SSH2, TMEM178B, KIF3C, NEO1, OPHN1, TTC38, LRTM2, POU2F2, MR1, SIK1, TLE3, ZNF618, GALNT10, PPP1R12B, KHNYN, FGF1, HOXC12, WDR7, RPA1, DIPK2B, NAA30, RFT1, ICOSLG, SIK2, ZBTB39, SUSD6, RBSN, MGAT5, TSC1, GPA33, CABP4, C1GALT1, HUNK, C1orf21, PCARE, UBL4A, KLHL21, KCNAB2, PPARGC1B, MTCL3, S1PR3, NEURL1, HTT, SYK, GNG7, RAB11FIP3, BICDL2, MAK16, SLC9A8, DDX51, ZNF831, SLC9A1, RTL10, GLP1R, PTPRT, ALS2CL, CPEB4, SNPH, DFFB, MOB3A, GRAP2, SH3BP2, C10orf71, TRAF1, BCL2L11, ARHGEF3, CHRNA2, RAB11FIP4, TMEM127, HMGN4, GFER, WSCD2, CYGB, GATAD2A, ABI2, NECTIN1, TMEM258, MAPK8IP3, SLC25A42, LRRC55, DVL3, RNF8, ADAM12, UNC5C, NAA40, ZNF853, ADARB1, MEGF8, SNX8, ARNT2, RING1, STUM, MDGA1, YY1, FAM53B, FMNL3, AP3B1, ELOVL6, FURIN, LDOC1, PNPLA7, KRTAP10-10, CBX5, DCAF8, ETV1, CDC25B, RPP25, TJP1, TNNI1, CYP2W1, ERC1, LDLRAD2, BTG2, KIF1A, FOXJ1, SFXN5, CRKL, TSPOAP1, MOCS1, BTBD2, TSPAN18, CPLX2, LASP1, BCL9L, ZFP41, FAM199X, FOSL2, VAPB, ADCY1, CYB561, ANKRD52, RNASE13, PGPEP1, GPAT4, DOK4, IL17RA, CTDSP1, SKI, WWP2
